Gene lists read by software from the paper's tables and supplementary files (Rummagene). Names were converted to human gene symbols, whatever the organism studied; row order is not kept.

Genes (33): KCTD15, ADAMTS9, TNNI3K, TFAP2B, FANCL, MC4R, FTO, CPEB4, NPC1, MAF, BDNF, HOXC13, NEGR1, DNAJC27, PCSK1, PTBP2, GRB14, NUDT3, MAP2K5, MTIF3, CADM2, LINGO2, TMEM18, NFE2L3, RPL27A, MTCH2, LYPLAL1, QPCTL, TMEM160, GPRC5B, SLC39A8, NRXN3, LY86
Column: ajmg0159B-0803-SD4.xls-Sheet1-Unnamed_1
Caption: for the 27 SNPs that were taken forward to replication are presented in Supplementary **Table I**

Genes (7): RUFY1, CCNL1, DLGAP1, SEMA6D, CAVIN2, TRPS1, SHC4
Column: ajmg0159B-0803.nxml--Unnamed_3
Caption: genome-wide significant associations (Supplementary Table I). Eight SNPs reached P < 1 × 10−5 (**Table III**)  Meta-Analysis Results of SNPs With P < 1 × 10−5NEAREST GENERUFY1CCNL1No gene in 500 kbSEMA6DSHC4DLGAP1SDPRTRPS1

Paper: PMC3494378
